Source: Rummagene, which extracts columns of genes from supplementary tables. Genes are given as human symbols even where the study used another organism, and not in the table's order.

Genes (9): RBFOX2 ELAVL4 PTBP2 PTBP1 NOVA1 RBFOX1 NOVA2 GLRA3 PPIA
Column: mmc2.xlsx-Supplementary_Table_3-Unnamed_2

Genes (82): CDH1 TMEM219 ECHS1 SPRYD3 MAP1LC3A NAGK SMAP1 PLAAT3 SARAF SCD SIVA1 PRRC2C TPP1 VDAC2 MSI2 SRA1 SEC11A LAMTOR2 RPN2 CISD1 ATP5PB APOL2 PPP3CA LIMCH1 SET EIF4EBP1 NANS EIF3G TMEM230 COX7A2 CPLX2 ATP9A LTAP1 ADRM1 TUFM AP2S1 AK6 ENY2 UBXN4 RANBP2 MAP1LC3B ATP6V0D1 SDHD TCEAL2 POLR2F CHGB CIRBP TPT1 TOMM22 RAB2A TMEM205 HLA-B PTBP1 ACTR10 UBE2L3 MARCHF6 PERP CCT7 MT-ND2 SETD5 BTF3 STX1A MANF SNRPD1 VPS53 CHPF PAFAH1B1 CST3 TM9SF2 GSN ARL3 WAC SCAMP5 NDUFV3 PPP1CB RPL10 PTOV1 SF3B5 SERINC1 ADGRG1 HNRNPK EIF3J
Column: mmc2.xlsx-Supplementary_Table_4-Unnamed_1

Paper: PMC12059332
